Paper: PMC5601403
Gene lists read by software from the paper's tables and supplementary files (Rummagene). Names were converted to human gene symbols, whatever the organism studied; row order is not kept.

Column: Table_3.XLSX-Sheet1-Supplementary_Table_3_Szkop_et_al
Caption: the implications of such dysregulation? One would expect changes in the length of the **3**  Click here for additional data file
Genes (28): ACTB, ARF5, ATP6V0C, B4GALT2, BEX3, BRSK1, CALM1, CALM3, CAMK2B, CTSF, DYNLL1, DYNLRB1, EVL, FAIM2, GNB2, GPX1, HIGD2A, HLA-A, ISCU, KLHDC3, NRGN, PEBP1, PPP2R1A, PRR13, RHOA, SCG5, U2AF1, UCHL1

Column: Table_2.XLSX-SuppTable2-Supplementary_Table_2_Szkop_et_al; Table_2.XLSX-SuppTable2-Unnamed_2
Caption: in our list of affected genes using the Bioconductor package GOseq (Young et al., **2**)  Click here for additional data file
Genes (29): ACTB, ARF5, ARPC1A, ATP6V0C, B4GALT2, BEX3, BRSK1, CALM1, CALM3, CAMK2B, CTSF, DYNLL1, DYNLRB1, EVL, FAIM2, GNB2, GPX1, HIGD2A, HLA-A, ISCU, KLHDC3, NRGN, PEBP1, PPP2R1A, PRR13, RHOA, SCG5, U2AF1, UCHL1

Column: Table_1.XLSX-Suppl_Table_1-Supplementary_Table_1_Szkop_et_al
Caption: (of significantly differential APA events in either the Ellis or Voineagu datasets) with the 7**1**  Click here for additional data file
Genes (218): ABHD14A, ABTB1, ACAA1, ACADVL, ACOT7, ACTB, ACTG1, AGAP3, AKR1B1, ALDOC, AP2M1, APEX1, APLP1, APLP2, APP, APRT, ARF1, ARF5, ARHGDIA, ARPC1A, ATP1B1, ATP5IF1, ATP6AP1, ATP6V0C, ATP6V0D1, ATP6V1F, ATP6V1G2, B4GALT2, BCAN, BCAP31, BEX1, BEX2, BEX3, BRI3, BRSK1, BTBD2, CALM1, CALM2, CALM3, CAMK2B, CCM2, CCNI, CCNQ, CDIPT, CDKN2D, CEND1, CFL1, CKB, CLPTM1, CLTA, CLTB, CNPY3, COX6A1, COX8A, CRYAB, CSRP1, CTBP1, CTSF, CTSZ, CUEDC2, CYC1, DBN1, DCTN1, DCTN3, DDX24, DDX41, DDX49, DGCR6L, DKK3, DVL1, DYNLL1, DYNLRB1, ECH1, ECSIT, EEF1A2, EEF2, ENHO, EPN1, EVL, FAIM2, FAM89B, FARSA, FBXO2, FBXW5, FIS1, FKBP8, FTH1, GABARAP, GABARAPL2, GAMT, GDI1, GNAS, GNB2, GPAA1, GPX1, GRHPR, HAGHL, HIGD2A, HLA-A, HPCAL1, HSP90AB1, HSPA8, HSPB1, HSPD1, IDH2, IGFBP6, ISCU, KLC1, KLHDC3, LAMP1, LDHB, LHPP, LSM10, MAP3K10, MAPK8IP2, MAPRE3, MAPT, MARCKSL1, MCRIP2, METRN, MRPL28, MRPL41, MRPL43, MRPL51, MRPL54, MRPS34, MTCH1, MYL12B, NAPA, NDUFA8, NHP2, NME1, NME4, NRGN, NT5C3B, NUDT14, OLFM1, P4HB, PCMT1, PCP4, PDCD6, PEA15, PEBP1, PFKL, PIN1, PINK1, PKIG, PKM, PLEKHB1, PLEKHJ1, PLP1, PODXL2, POP7, PPP1R12C, PPP1R1B, PPP2R1A, PRNP, PRR13, PRR7, PSMB1, PSMB5, PTGES2, PTMA, QDPR, RAB40B, RAB5C, RAB7A, RAMP1, RAN, RHOA, RHOC, RPL14, RPL36AL, RPL4, RPS19BP1, RRP1, RUNDC3A, SCG5, SELENOM, SEPTIN5, SERGEF, SIRT2, SNAP25, SNCG, SOD1, SQSTM1, SSU72, ST6GALNAC6, STMN3, STOML1, TCEAL2, TEX264, THOP1, THRA, TKT, TM7SF2, TMA7, TMEM141, TMEM59L, TOLLIP, TSPAN7, TUSC2, U2AF1, UBALD2, UBE2S, UCHL1, USF2, VPS72, VSNL1, WBP2, WDR18, XRCC6, YIPF3, YWHAB, YWHAE, YWHAH, ZFYVE21, ZNF593

Column: Table_1.XLSX-Suppl_Table_1-Unnamed_8
Caption: (of significantly differential APA events in either the Ellis or Voineagu datasets) with the 7**1**  Click here for additional data file
Genes (138): ABHD17A, ACTB, ADCY2, ADGRB1, ADGRB2, AKAP8L, AKIRIN2, ANXA5, ARF5, ARPC1A, ASAH1, ATN1, ATP1A1, ATP2C1, ATP6V0B, ATP6V0C, ATXN2L, B4GALT2, BAALC, BEX3, BRSK1, CALM1, CALM3, CAMK2B, CBR1, CDK16, CHCHD2, CKAP5, CLASP2, CNIH2, CNN3, CTSB, CTSF, CYFIP2, DCTN6, DEAF1, DGKZ, DYNLL1, DYNLRB1, EIF1, EIF3A, EIF4G1, EML2, ENPP2, EPRS1, ERH, EVL, FABP7, FAIM2, FKBP1A, FSCN1, GLUD1, GNAO1, GNB2, GOLGA7, GPI, GPM6A, GPX1, GRM3, GSK3A, GSTK1, H3-3A, HIGD2A, HLA-A, HLA-C, HNRNPH1, HSBP1, ID2, ISCU, KIF1A, KLHDC3, KLHL2, LUC7L3, MAP1LC3A, MARCHF2, MID1IP1, MPC2, MRPL23, NAP1L1, NCKAP1, NDFIP1, NELFCD, NOP56, NRGN, NUTF2, OAZ1, PABPC4, PAPSS1, PEBP1, PHF1, PPP2CB, PPP2R1A, PRDX6, PREX1, PRKAR1A, PRR13, PSMC1, RAC1, RAPGEF4, RBBP7, RBM39, RHOA, RPN1, RSRC2, SCAF1, SCG5, SDF4, SELENOK, SEPTIN8, SERPINE2, SERPINI1, SET, SEZ6L2, SFPQ, SH3BGRL3, SH3GL3, SH3GLB2, SMARCA2, SNCB, SNRPD3, SRRM2, STARD10, STIP1, STMN1, SUB1, SUMO2, SUN2, SUPT5H, TAX1BP1, TLE5, TM9SF2, TMEM50A, TMEM50B, U2AF1, UBE2M, UCHL1, VAMP2, WSB2
